Paper: PMC9540510
Source: Rummagene, which extracts columns of genes from supplementary tables. Genes are given as human symbols even where the study used another organism, and not in the table's order.

Column: Table_5.docx-0-RNA
Caption: experimental protocol refers to previously published literature (33). The primers used are listed in **Supplementary Table 5A**  Click here for additional data file
Genes (6): GLS, PDHA1, LIAS, PDHB, GAPDH, MTF1
